Source: Rummagene, which extracts columns of genes from supplementary tables. Genes are given as human symbols even where the study used another organism, and not in the table's order.

Genes (564): ABAT, ABCB1, ABCC1, ABCC9, ABCG2, ABL1, ACE, ACHE, ACP1, ACP3, ADA, ADAM17, ADAMTS5, ADK, ADORA1, ADORA2A, ADORA2B, ADORA3, ADRA1A, ADRA1D, ADRA2A, ADRA2B, ADRA2C, ADRB1, AGPAT2, AGTR1, AHR, AKR1A1, AKR1B1, AKR1B10, AKR1C1, AKR1C2, AKR1C3, AKR1C4, AKT1, ALB, ALDH2, ALDH5A1, ALK, ALOX12, ALOX15, ALOX15B, ALOX5, ALOX5AP, ALPG, ALPL, AMD1, AMY1A, ANPEP, AOC3, APEX1, APP, AR, ARG1, ASAH1, AURKA, AURKB, AURKC, AVPR2, AXL, BACE1, BCHE, BCL2, BCL2L1, BRAF, BRD4, BRPF1, BTK, CA1, CA12, CA13, CA14, CA2, CA3, CA4, CA5A, CA5B, CA6, CA7, CA9, CACNA2D1, CALM1, CAMK2B, CASP1, CBFB, CBR1, CCNA2, CCNB3, CCNC, CCND1, CCND3, CCNE1, CCR1, CCR5, CCR8, CD38, CD81, CDA, CDC25A, CDC25B, CDC7, CDK1, CDK2, CDK4, CDK5R1, CDK6, CES1, CES2, CFTR, CHEK1, CHRM1, CHRM2, CHRM3, CHRM4, CHRM5, CHRNA3, CHRNA7, CISD1, CLK1, CMA1, CNR1, CNR2, COMT, CPB2, CSNK1A1, CSNK1D, CSNK2A1, CTRC, CTSB, CTSC, CTSG, CTSH, CTSK, CTSL, CXCR1, CXCR2, CYP11B1, CYP11B2, CYP17A1, CYP19A1, CYP1A1, CYP1A2, CYP1B1, CYP26A1, CYP26B1, CYP2C19, CYP2C9, CYP3A4, CYP51A1, DAO, DAPK1, DBF4, DPP4, DRD1, DRD2, DRD4, DUSP3, DYRK1A, DYRK1B, DYRK2, ECE1, EDNRA, EGFR, EGLN1, EIF4H, ELANE, ENPEP, ENPP2, EP300, EPHA1, EPHA2, EPHA3, EPHA4, EPHA5, EPHA6, EPHA7, EPHA8, EPHB1, EPHB2, EPHB3, EPHB4, EPHB6, EPHX1, EPHX2, ERAP2, ERBB2, ERN1, ESR1, ESR2, ESRRA, ESRRB, F10, F13A1, F2, F2RL3, F3, FAAH, FABP1, FABP2, FABP3, FABP4, FABP5, FADS1, FASN, FBP1, FDFT1, FFAR1, FFAR4, FGF1, FGF2, FGFR1, FGR, FKBP1A, FLT1, FLT3, FLT4, FNTA, FTO, FUCA1, FUT7, FYN, G6PD, GABBR1, GABBR2, GABRA2, GABRA3, GABRB3, GABRR1, GBA1, GCK, GFPT1, GLO1, GLRA1, GLUL, GPBAR1, GPR35, GPR55, GPR84, GRIA1, GRIA2, GRIA4, GRIK5, GRK6, GRM4, GRM5, GSK3B, GSR, GSTA1, GUSB, HCAR2, HDAC1, HDAC2, HDAC3, HDAC4, HDAC6, HDAC8, HK1, HK2, HLCS, HMGCR, HMOX1, HNF4A, HPSE, HRAS, HRH1, HRH2, HRH3, HRH4, HSD11B1, HSD11B2, HSD17B1, HSD17B14, HSD17B2, HSD17B3, HSP90AA1, HSPA1A, HSPA5, HSPA8, HTR1A, HTR1B, HTR1D, HTR1E, HTR2A, HTR2B, HTR2C, HTR6, HTR7, ICAM1, IDO1, IGF1R, IGFBP3, IKBKB, IL6, IMPDH1, IMPDH2, INSR, ITGAL, ITK, JAK1, JAK2, JAK3, KCNA3, KCNA5, KCNE1, KCNJ11, KCNK2, KCNMA1, KDM2A, KDM3A, KDM4A, KDM4C, KDM4E, KDM6B, KDR, KIF11, KIF20A, KIT, KLK1, KLK2, KMO, KYNU, LARS1, LCK, LDHA, LDHB, LGALS3, LGALS7, LGALS9, LIPG, LRRK2, LTA4H, LTB4R, LYN, MAOA, MAOB, MAP2K1, MAP3K14, MAP3K7, MAP3K8, MAP3K9, MAPK1, MAPK10, MAPK14, MAPK3, MAPK8, MAPKAPK2, MAPT, MB, MC1R, MCL1, MET, METAP2, MGMT, MIF, MKNK1, MME, MMP1, MMP12, MMP13, MMP2, MMP3, MMP7, MMP8, MMP9, MPG, MPI, MPO, MTNR1A, MTNR1B, MYLK, NAAA, NAE1, NAMPT, NAT1, NEK2, NEK6, NEU4, NFE2L2, NFKB1, NOS1, NOS2, NOX4, NPC1L1, NQO2, NR1H3, NR3C1, NR3C2, NRAS, NTRK2, NUAK1, NUDT1, OGA, OPRD1, OPRK1, OPRM1, P2RX3, P2RX7, PABPC1, PARP1, PARP2, PDE10A, PDE1B, PDE4A, PDE4B, PDE4D, PDE5A, PDE7A, PDE9A, PDGFRA, PDGFRB, PDPK1, PFKFB3, PGF, PGGT1B, PGR, PHLPP2, PIK3CA, PIK3CB, PIK3CD, PIK3CG, PIK3R1, PIM1, PIM2, PIM3, PKM, PKN1, PLA2G10, PLA2G1B, PLA2G2A, PLA2G4A, PLA2G5, PLAA, PLEC, PLG, PLK1, PLK4, PNP, POLA1, POLB, PPARA, PPARD, PPARG, PPM1A, PREP, PRF1, PRKACA, PRKCA, PRKCD, PRKCG, PRKCH, PRKDC, PRSS1, PSEN2, PTAFR, PTGDR2, PTGER1, PTGER2, PTGER3, PTGER4, PTGES, PTGIR, PTGS1, PTGS2, PTK2, PTK2B, PTPN1, PTPN11, PTPN2, PTPN22, PTPN6, PTPRF, PTPRS, PYGL, QDPR, RAPGEF4, RBP4, REN, RET, RIPK1, RNASEH1, ROCK2, RORA, RORB, RORC, RPS6KA3, RPS6KB2, RXRA, RXRB, SCD, SCN9A, SELE, SELP, SERPINA6, SERPINE1, SHBG, SIGMAR1, SIRT1, SIRT2, SLC15A1, SLC16A1, SLC22A12, SLC28A2, SLC28A3, SLC29A1, SLC37A4, SLC5A1, SLC5A2, SLC6A1, SLC6A2, SLC6A3, SLC6A4, SLC9A1, SNCA, SQLE, SRC, SRD5A1, SRD5A2, SSTR1, SSTR2, SSTR3, SSTR4, SSTR5, ST6GAL1, STAT3, STK3, SYK, TAAR1, TACR1, TACR2, TAS2R31, TBXAS1, TDP1, TEK, TERT, TGFBR1, TGM2, THRB, TLR4, TMIGD3, TNKS, TNKS2, TNNC1, TOP1, TOP2A, TPMT, TRPM8, TRPV1, TRPV3, TTK, TTR, TUBB1, TUBB3, TYK2, TYMS, TYR, VARS1, VCAM1, VCP, VEGFA, WEE1, XDH, XPO1, YARS1, YWHAG
Column: Table1.XLSX-Components-targets-Targets
Caption: Click here for additional data file

Genes (2435): A1CF, A2M, AAAS, ABCA4, ABCB1, ABCC11, ABCC2, ABCC3, ABCC4, ABCC5, ABCC6, ABCC8, ABCF1, ABCG2, ABHD6, ABO, ACACA, ACAD8, ACAN, ACE, ACKR3, ACOT7, ACOXL, ACP1, ACP5, ACR, ACSBG1, ACTA2, ACTB, ACTBL2, ACTG1, ACTG2, ACTN1, ADA, ADA2, ADAD1, ADAM10, ADAM11, ADAM15, ADAM17, ADAM8, ADAMTS12, ADAMTS3, ADAMTS4, ADAMTS5, ADAMTS7, ADAMTS9, ADAR, ADCYAP1R1, ADGRE2, ADGRE5, ADGRG1, ADI1, ADIPOQ, ADIPOR1, ADIPOR2, ADM, ADORA2A, ADORA3, ADRA1A, ADRA2B, ADRB2, ADRB3, ADRM1, AFF1, AFF3, AFP, AGBL2, AGBL3, AGER, AGPAT1, AGT, AGTR1, AGTR2, AGXT2, AHI1, AHNAK, AHR, AHSA1, AHSG, AICDA, AIF1, AIFM2, AIM2, AIMP1, AIMP2, AIRE, AKAP12, AKIRIN2, AKR1D1, AKT1, AKT2, ALB, ALCAM, ALDH1A1, ALDH1A2, ALDH1A3, ALDH2, ALOX12, ALOX15, ALOX5, ALOX5AP, ALPK1, ALPP, AMACR, AMD1, AMH, AMOT, AMPD1, ANG, ANGPT1, ANGPT2, ANGPTL4, ANKH, ANKRD55, ANO8, ANP32B, ANPEP, ANXA1, ANXA2, ANXA3, ANXA4, ANXA5, ANXA6, AOC1, APAF1, APC, APCS, APLN, APOA1, APOA2, APOB, APOBEC3C, APOE, APOL6, APOM, APP, APRT, AQP1, AQP9, AR, ARC, ARCN1, AREG, ARG1, ARG2, ARHGAP24, ARHGEF2, ARHGEF5, ARHGEF7, ARID5B, ARL15, ARMH1, ARPC1A, ARRB1, ARRB2, ASAH1, ASB15, ASCC1, ASF1A, ASIC1, ASIC3, ASIP, ASPA, ASPM, ASPN, ASPSCR1, ASRGL1, ATAT1, ATF2, ATF3, ATF6B, ATF7IP, ATG16L1, ATG5, ATIC, ATM, ATN1, ATOH1, ATP1A1, ATP6V1G1, ATP6V1G2, ATP6V1H, ATR, ATRNL1, AURKA, AZGP1, B3GAT1, B3GNT2, B3GNT9, B4GALT1, B4GALT7, BACH2, BAG6, BAIAP2L1, BAK1, BANK1, BANP, BATF, BAX, BBC3, BCHE, BCL2, BCL2A1, BCL2L1, BCL2L11, BCL2L12, BCL2L15, BCL3, BCL6, BCR, BCS1L, BDKRB2, BDNF, BECN1, BEST1, BGLAP, BGN, BHLHE41, BIRC2, BIRC3, BIRC5, BLK, BLTP1, BLTP3A, BMAL1, BMAL2, BMP10, BMP2, BMP4, BMP5, BMP6, BMS1, BMX, BPI, BRAF, BRD1, BRD2, BRD3, BRD4, BRS3, BSG, BTG3, BTK, BTLA, BTN1A1, BTNL2, C1QTNF3, C1QTNF6, C2, C3, C3AR1, C4A, C4B, C4B_2, C5, C5AR1, C6orf47, C9orf72, CA1, CA2, CA3, CABIN1, CACNA1S, CALCRL, CALD1, CALHM6, CALM1, CALM2, CALM3, CALR, CAMKMT, CAMP, CAPG, CAPRIN1, CARD8, CARD9, CASC3, CASP1, CASP10, CASP12, CASP3, CASP5, CASP7, CASP8, CASR, CAST, CASTOR1, CAT, CAV1, CAV2, CAVIN2, CBLIF, CBLL2, CCDC134, CCDC88C, CCHCR1, CCK, CCL1, CCL11, CCL13, CCL14, CCL17, CCL18, CCL19, CCL2, CCL20, CCL21, CCL22, CCL23, CCL24, CCL25, CCL26, CCL27, CCL28, CCL3, CCL3L1, CCL4, CCL4L1, CCL4L2, CCL5, CCL7, CCL8, CCN1, CCN2, CCN4, CCN5, CCN6, CCNB1, CCND1, CCNG2, CCR1, CCR10, CCR2, CCR3, CCR4, CCR5, CCR6, CCR7, CCR9, CCRL2, CCT3, CD109, CD14, CD160, CD163, CD19, CD1C, CD1D, CD2, CD209, CD22, CD226, CD244, CD247, CD248, CD27, CD274, CD276, CD28, CD2AP, CD34, CD36, CD38, CD3E, CD4, CD40, CD40LG, CD44, CD46, CD47, CD48, CD5, CD55, CD58, CD59, CD6, CD63, CD68, CD69, CD70, CD74, CD79A, CD80, CD82, CD83, CD84, CD86, CD8A, CD9, CD93, CDA, CDAN1, CDC42, CDC42EP1, CDC42EP3, CDCA5, CDCP1, CDH11, CDK1, CDK2, CDK2AP2, CDK4, CDK5R1, CDK5RAP2, CDK6, CDK7, CDKAL1, CDKN1A, CDKN1B, CDKN2A, CDKN2C, CDKN2D, CDKN3, CDSN, CEACAM8, CEBPB, CEBPD, CELF2, CEMIP, CENPE, CEP70, CEP89, CFAP20DC, CFB, CFDP1, CFH, CFLAR, CFTR, CHAT, CHD7, CHEK2, CHGA, CHI3L1, CHID1, CHN2, CHP1, CHRM3, CHRNA7, CHST3, CHST4, CHUK, CIAO1, CIAO3, CIB1, CIC, CIITA, CILP, CIP2A, CIRBP, CISH, CIZ1, CLDN1, CLDN7, CLEC10A, CLEC12A, CLEC16A, CLEC1B, CLEC4A, CLEC4E, CLEC5A, CLEC6A, CLEC7A, CLIC1, CLN8, CLOCK, CLSTN2, CLTA, CLU, CLYBL, CMKLR1, CNN2, CNR1, CNR2, CNTFR, CNTN2, CNTRL, COG2, COG6, COL11A2, COL12A1, COL18A1, COL1A1, COL1A2, COL2A1, COL4A1, COL4A5, COL6A1, COL9A2, COLQ, COMMD1, COMP, COTL1, COX5A, COX8A, COXFA4L2, CP, CPA1, CPA4, CPAP, CPB1, CPB2, CPOX, CPQ, CR1, CR2, CRABP1, CRABP2, CREB1, CREB3, CREBBP, CREBRF, CREG1, CRH, CRHR1, CRHR2, CRIP3, CRIPTO, CRIPTO3, CRISP2, CRISP3, CRK, CRKL, CRP, CRYGD, CSE1L, CSF1, CSF1R, CSF2, CSF2RA, CSF3, CSF3R, CSK, CSMD3, CSNK1E, CSNK2B, CSRP3, CST3, CSTF3, CTH, CTHRC1, CTIF, CTLA4, CTNNB1, CTRB1, CTSB, CTSC, CTSD, CTSK, CTSL, CTSS, CUL1, CUL5, CUX1, CX3CL1, CX3CR1, CXCL1, CXCL10, CXCL11, CXCL12, CXCL13, CXCL16, CXCL2, CXCL3, CXCL5, CXCL6, CXCL8, CXCL9, CXCR1, CXCR2, CXCR3, CXCR4, CXCR5, CXCR6, CYB5A, CYBA, CYBB, CYCS, CYLD, CYP17A1, CYP19A1, CYP1A1, CYP1A2, CYP21A2, CYP26A1, CYP26B1, CYP2B6, CYP2C19, CYP2D6, CYP2E1, CYP2R1, CYP3A4, CYP3A5, CYP4V2, CYP7B1, CYRIB, CYSLTR1, DAXX, DBP, DBR1, DCC, DCDC2C, DCK, DCLK3, DCLRE1C, DCTN4, DCTN6, DDA1, DDAH1, DDAH2, DDIT4, DDR1, DDR2, DDX39A, DDX39B, DDX6, DECR1, DEDD, DEF6, DEFA1, DEFA3, DEK, DENND1A, DGKQ, DHCR7, DHFR, DHODH, DHX16, DHX32, DHX40, DICER1, DKK1, DKK2, DKK3, DLEU7, DLG2, DLL1, DMD, DNAH8, DNAJA2, DNAJB1, DNAJB4, DNAJB6, DNAJC14, DNASE1, DNASE1L3, DNASE2, DNER, DNM1L, DNMT1, DNMT3B, DNTT, DOCK2, DOT1L, DPEP1, DPP4, DR1, DRD2, DSPP, DST, DUSP1, DUSP2, DUSP22, DUSP8, DVL2, DYRK1A, E2F2, EBAG9, EBF3, EBI3, EBNA1BP2, EBP, EDN1, EDNRA, EDNRB, EFEMP1, EFEMP2, EFHC2, EFNB1, EFNB2, EGF, EGFL8, EGFR, EGLN1, EGR1, EGR2, EHMT1, EHMT2, EIF2AK2, EIF4E, EIF4EBP1, EIF4G1, ELANE, ELAVL1, ELAVL2, ELF3, ELK3, ELMO1, ELN, EMCN, EMD, ENG, ENGASE, ENHO, ENO1, ENOX1, ENPP1, ENPP2, ENTPD1, EOMES, EPAS1, EPB41L5, EPHA1, EPHA3, EPHB1, EPHB2, EPO, ERAP2, ERBB2, ERBB3, ERCC2, EREG, ERG, ERICH1, ERV3-1, ESR1, ESR2, ESRRB, ETFA, ETS1, ETS2, EXOC4, EXOSC1, EXT1, EZH2, F10, F2, F2R, F2RL1, F3, F9, FABP5, FADD, FADS1, FADS2, FAM107A, FAM167A, FAM53B, FAP, FAS, FASLG, FAT1, FBL, FBXO2, FBXW8, FCER2, FCGR1A, FCGR2A, FCGR2B, FCGR2C, FCGR3A, FCGR3B, FCGRT, FCN1, FCN2, FCRL3, FCRL4, FCRLA, FGB, FGD1, FGF1, FGF13, FGF2, FGF21, FGF23, FGF4, FGF7, FGF9, FGFR1, FGFR3, FHL1, FHL2, FHL5, FIP1L1, FKBP5, FLACC1, FLG, FLNA, FLNB, FLT1, FLT3, FLT3LG, FLT4, FLVCR2, FN1, FOLR1, FOLR2, FOS, FOSB, FOSL1, FOXC1, FOXJ1, FOXJ3, FOXO1, FOXO3, FOXO4, FOXP3, FPGS, FPR1, FPR2, FRZB, FSCN1, FST, FSTL1, FSTL3, FTL, FTO, FURIN, FUT4, G0S2, G3BP1, GAB2, GABBR1, GABBR2, GABPA, GADD45A, GADD45B, GADD45GIP1, GALNT18, GAPDH, GARS1, GART, GAS6, GATA1, GATA2, GATA3, GATA4, GC, GCFC2, GCG, GCH1, GCHFR, GCK, GCLC, GDAP1, GDE1, GDF11, GDF15, GDF2, GDF5, GDNF, GDPD5, GEM, GFRA1, GGCT, GGH, GGT6, GH1, GHRL, GHSR, GIN1, GIT2, GJA1, GLB1, GLCCI1, GLI1, GLP1R, GLS, GNA12, GNAQ, GNB3, GNE, GNL1, GNS, GORASP1, GP6, GPANK1, GPBAR1, GPC1, GPC5, GPER1, GPI, GPLD1, GPR15, GPR3, GPR39, GPR42, GPR65, GPRC5A, GPSM3, GPT, GPX1, GRAP2, GRB2, GREM1, GRHL3, GRIA1, GRIK4, GRK1, GRK2, GRK5, GRK6, GRN, GRP, GRPR, GSDMB, GSDME, GSK3B, GSN, GSTK1, GSTM1, GSTM2, GSTP1, GSTT1, GTF2H1, GTF2I, GTF2IRD1, GUSB, GYS1, GZMA, GZMB, GZMM, H2BC12L, H4C1, H4C11, H4C12, H4C13, H4C14, H4C15, H4C2, H4C3, H4C4, H4C5, H4C6, H4C8, H4C9, HAGH, HAMP, HAPLN1, HARS1, HARS2, HAS1, HAS3, HAVCR1, HAVCR2, HCLS1, HCRTR1, HDAC1, HDAC3, HDAC4, HDAC5, HDAC6, HDAC9, HDC, HDGF, HECTD4, HES1, HESX1, HEXA, HEXB, HFE, HGF, HIF1A, HIP1, HIPK2, HIVEP3, HK1, HK2, HLA-A, HLA-B, HLA-C, HLA-DMA, HLA-DMB, HLA-DOA, HLA-DOB, HLA-DPA1, HLA-DPB1, HLA-DQA1, HLA-DQA2, HLA-DQB1, HLA-DQB2, HLA-DQB3, HLA-DRA, HLA-DRB1, HLA-DRB3, HLA-DRB4, HLA-DRB5, HLA-E, HLA-G, HMGA2, HMGB1, HMGCR, HMMR, HMOX1, HNRNPA2B1, HNRNPC, HNRNPDL, HOOK1, HOXB2, HOXC6, HOXD10, HOXD11, HOXD13, HOXD4, HOXD9, HP, HPGDS, HPRT1, HPSE, HRAS, HRG, HRH4, HSD11B1, HSD11B2, HSD17B6, HSD17B8, HSP90AA1, HSP90B1, HSPA14, HSPA1A, HSPA1B, HSPA1L, HSPA4, HSPA5, HSPA8, HSPB1, HSPB2, HSPB3, HSPB8, HSPBP1, HSPD1, HTD2, HTR2A, HTRA1, HYAL2, IAPP, IBTK, ICA1, ICAM1, ICAM3, ICOS, ICOSLG, ID1, IDO1, IDO2, IER3, IFI16, IFI27, IFI35, IFI44, IFI44L, IFIH1, IFIT1, IFIT2, IFNA1, IFNA13, IFNB1, IFNG, IFNGR1, IFNGR2, IFNL1, IFNL2, IFNLR1, IGF1, IGF1R, IGF2, IGFBP1, IGFBP3, IGFBP4, IGFBP5, IGFBP6, IGFBP7, IGH, IKBKB, IKBKE, IKZF2, IKZF3, IL10, IL10RA, IL10RB, IL11, IL11RA, IL12A, IL12B, IL12RB1, IL12RB2, IL13, IL15, IL15RA, IL16, IL17A, IL17B, IL17D, IL17F, IL17RA, IL17RC, IL17RD, IL18, IL18BP, IL18R1, IL18RAP, IL19, IL1A, IL1B, IL1R1, IL1R2, IL1RAP, IL1RAPL1, IL1RN, IL2, IL20, IL20RA, IL20RB, IL21, IL21R, IL22, IL22RA1, IL23A, IL23R, IL24, IL25, IL26, IL27, IL27RA, IL2RA, IL2RB, IL2RG, IL3, IL32, IL33, IL34, IL36B, IL37, IL38, IL4, IL4I1, IL4R, IL5, IL5RA, IL6, IL6R, IL6ST, IL7, IL7R, IL9, IL9R, ILF3, IMPACT, INHBA, INPP5D, INS, INSR, INSRR, INTS4, IP6K3, IRAK1, IRAK2, IRAK3, IRAK4, IRF1, IRF3, IRF4, IRF5, IRF8, IRS1, IRX1, IRX5, ISG15, ISG20, ISL1, ISYNA1, ITCH, ITGA1, ITGA2, ITGA2B, ITGA4, ITGA5, ITGA6, ITGA9, ITGAE, ITGAL, ITGAM, ITGAV, ITGAX, ITGB1, ITGB2, ITIH1, ITIH4, ITPR2, ITPR3, ITSN1, IVNS1ABP, JAG1, JAK1, JAK2, JAK3, JAM2, JAM3, JAZF1, JTB, JUN, JUNB, JUND, KANK4, KAT2A, KAT5, KAT7, KCNA4, KCNIP3, KCNMA1, KCNQ1, KDM6A, KDM6B, KDR, KEAP1, KHDRBS1, KHSRP, KIDINS220, KIF26B, KIF5A, KIFBP, KIR2DL1, KIR2DL2, KIR2DL3, KIR2DL5A, KIR2DL5B, KIR2DS1, KIR2DS2, KIR2DS3, KIR2DS4, KIR2DS5, KIR3DL1, KIR3DL2, KIR3DS1, KIT, KITLG, KL, KLF12, KLF2, KLF4, KLF6, KLK1, KLK3, KLRB1, KLRC1, KLRC2, KLRC4-KLRK1, KLRD1, KLRK1, KMT2A, KNG1, KPNA1, KPNA2, KRIT1, KRT13, KRT16, KRT20, KRT5, KRT7, KRT8, KRTAP5-9, KYNU, LAG3, LAIR1, LAIR2, LAMA3, LAMP3, LAMTOR2, LANCL1, LAT, LBH, LBP, LBR, LCAT, LCE3B, LCE3C, LCK, LCN2, LDLR, LECT2, LEP, LGALS1, LGALS2, LGALS3, LGALS3BP, LGALS8, LGALS9, LHX2, LIF, LIFR, LIG4, LILRA1, LILRA2, LILRA3, LILRB1, LILRB2, LILRB3, LINC02210-CRHR1, LMLN, LMNA, LNPEP, LOC102723407, LOC102724334, LOC102724971, LOC102725035, LOC105379528, LOC107987462, LONP1, LOX, LOXL2, LPA, LPAR1, LPAR2, LPAR3, LPIN2, LRAT, LRG1, LRIG1, LRIT1, LRP1, LRP2, LRP5, LRP6, LRPAP1, LRPPRC, LRRC18, LRRC31, LSP1, LST1, LTA, LTB, LTB4R, LTB4R2, LTBR, LVRN, LY6G5B, LY6G5C, LY6G6C, LY6G6D, LY6G6F, LY96, LYVE1, LYZ, MAB21L2, MACIR, MAGEE1, MAGI3, MAL, MALT1, MANF, MAP1LC3A, MAP1LC3B, MAP2K1, MAP2K4, MAP2K7, MAP3K11, MAP3K2, MAP3K3, MAP3K4, MAP3K5, MAP3K7, MAP4K3, MAPK1, MAPK10, MAPK13, MAPK14, MAPK3, MAPK8, MAPK9, MAPT, MARCHF1, MARCKS, MARCO, MARF1, MARK1, MARK2, MASP1, MASP2, MAST3, MBD2, MBD4, MBL2, MBNL1, MBP, MCAM, MCCD1, MCL1, MDC1, MDGA2, MDK, MDM2, MDM4, MECOM, MECP2, MEFV, MERTK, MET, METTL3, MFAP1, MFAP4, MGARP, MGAT5, MIA, MIA3, MIB1, MICA, MICB, MIF, MINDY4, MIP, MITF, MKI67, MMEL1, MMP1, MMP10, MMP12, MMP13, MMP14, MMP15, MMP16, MMP17, MMP19, MMP2, MMP20, MMP25, MMP3, MMP7, MMP8, MMP9, MMRN1, MNAT1, MOBP, MOG, MOK, MON2, MOS, MPG, MPIG6B, MPO, MPP1, MRC1, MRE11, MRPL17, MS4A1, MSC, MSH2, MSH3, MSH5, MSH6, MSI1, MSMB, MSRA, MST1, MSTN, MT-CO1, MT-CO2, MT-ND1, MTA1, MTDH, MTF1, MTHFR, MTMR3, MTNR1B, MTOR, MTR, MTRR, MTX1, MUC1, MUC17, MUC2, MUC22, MUC3A, MUC3B, MUC4, MUC5AC, MUC5B, MUCL3, MUL1, MUTYH, MX1, MYBBP1A, MYC, MYCN, MYD88, MYDGF, MYO18B, MYO9B, N4BP1, NAA10, NAA25, NADSYN1, NAF1, NAMPT, NAT10, NAT2, NAV2, NBN, NCAM1, NCF1, NCF2, NCF4, NCKIPSD, NCOA1, NCOA3, NCOA5, NCOR1, NCOR2, NCR3, NDST1, NDUFA13, NDUFA7, NDUFS3, NEBL, NECAB2, NEDD9, NELFCD, NELFE, NELL1, NEU1, NEU3, NFAT5, NFATC1, NFATC2, NFE2L2, NFIA, NFIL3, NFKB1, NFKBIA, NFKBIB, NFKBIE, NFKBIL1, NFYA, NGF, NHS, NKAP, NKAPL, NKX2-1, NLRC3, NLRC5, NLRP1, NLRP2, NLRP3, NLRP6, NLRX1, NME1, NMNAT3, NMT1, NNAT, NOD1, NOD2, NONO, NOS1, NOS2, NOS3, NOTCH1, NOTCH3, NOTCH4, NOX4, NPAS2, NPC2, NPPA, NPPB, NPSR1, NQO1, NR1I2, NR1I3, NR1I4, NR2C2, NR2F1, NR3C1, NR4A1, NR4A2, NR4A3, NRM, NRP1, NRSN1, NT5E, NTN1, NTRK1, NUCB2, NUMB, NUP62, NUP88, NXF1, OAZ1, OCLN, ODC1, ODF1, OGG1, OLIG3, OLR1, OPN1LW, OPRK1, OR12D3, OR2AG1, OR2H2, OR5V1, ORAI1, ORMDL3, OS9, OSCAR, OSCP1, OSM, OSMR, OXA1L, P2RX1, P2RX2, P2RX3, P2RX4, P2RX5, P2RX6, P2RX7, P2RY1, P2RY11, P2RY12, P2RY2, P4HB, PADI2, PADI3, PADI4, PADI6, PAEP, PAG1, PAK1, PAK3, PAM, PAPOLA, PARD6A, PARP1, PARP2, PARP9, PAX5, PBOV1, PBX2, PCBP1, PCBP4, PCDH15, PCLAF, PCNA, PCNP, PCSK1, PCSK6, PCSK9, PCYT1A, PDC, PDCD1, PDCD1LG2, PDCD5, PDE2A, PDE3A, PDE4A, PDE4D, PDE7A, PDGFD, PDGFRA, PDIA3, PDK1, PDLIM3, PDLIM7, PDPK1, PDPN, PDS5A, PEBP1, PECAM1, PELP1, PER2, PER3, PF4, PFKFB3, PGBD1, PGF, PGK1, PGLYRP1, PGM1, PGR, PHACTR3, PHEX, PHF19, PHLDB1, PHRF1, PHTF1, PI3, PIEZO1, PIGR, PIK3CA, PIK3CB, PIK3CD, PIK3CG, PIK3R2, PIK3R3, PIM1, PIM2, PIN1, PIR, PITX2, PIWIL1, PIWIL2, PIWIL4, PKD1, PKD2L1, PKN1, PLA2G10, PLA2G1B, PLA2G2A, PLA2G4A, PLAAT4, PLAT, PLAU, PLAUR, PLB1, PLCG2, PLCL1, PLCL2, PLD1, PLD3, PLD4, PLEK, PLEKHO1, PLG, PLK1, PLK3, PLTP, PML, PNPLA2, POLD1, POLDIP2, POLG2, POMC, PON1, PON2, POSTN, POT1, POTEF, POTEM, POU2AF1, POU2F1, POU2F2, POU3F1, POU5F1, PPAN, PPAN-P2RY11, PPARA, PPARG, PPARGC1B, PPBP, PPCDC, PPIA, PPIG, PPIL4, PPM1A, PPM1D, PPP1R10, PPP1R11, PPP1R12C, PPP1R15A, PPP1R1A, PPP1R2C, PPT2, PRAM1, PRAP1, PRCP, PRDM1, PRDM10, PRDM16, PRDM8, PRDX2, PRDX5, PRDX6, PRELP, PRF1, PRG4, PRKCA, PRKCB, PRKCH, PRKCQ, PRKCZ, PRKN, PRL, PRMT1, PRMT5, PROC, PROM1, PROP1, PRORP, PRR12, PRRC2A, PRRT1, PRRT2, PRSS2, PRSS55, PRTN3, PSEN1, PSG5, PSIP1, PSMA4, PSMB5, PSMB6, PSMB8, PSMB9, PSMD12, PSMD7, PSMD9, PSMG1, PSORS1C1, PSTPIP1, PTBP1, PTCH1, PTEN, PTGER2, PTGER4, PTGES, PTGS1, PTGS2, PTH, PTHLH, PTK2, PTK2B, PTMA, PTN, PTPN11, PTPN14, PTPN2, PTPRC, PTPRJ, PTPRK, PTPRU, PTX3, PUF60, PXK, PYCARD, PYDC1, QPCT, QPCTL, QTGAL, RAB14, RAB40B, RAB8A, RABEP1, RABEPK, RABGEF1, RAC1, RAC2, RAD51B, RAF1, RAG1, RAG2, RAMP2, RAP1A, RAP2A, RAPH1, RARA, RARB, RARG, RARRES2, RASGRP1, RASGRP2, RASL12, RAVER1, RB1, RBFOX1, RBM45, RBP2, RBP4, RBPJ, RCAN1, RCAN3, RCHY1, RDX, RECK, REG1A, REL, RELA, REM1, REN, RET, RETN, REV3L, REXO1, RFC1, RGCC, RGMB, RGS1, RGS12, RHBDF2, RHCE, RHO, RIMS2, RIPK1, RIPOR2, RIT2, RMC1, RMDN1, RMDN2, RMDN3, RNASE1, RNASE2, RNASE3, RNASEH2B, RNF19A, RNF2, RNF5, RO60, ROBO1, ROBO3, ROPN1L, RORA, RORC, ROS1, RPL17, RPL17-C18orf32, RPL37A, RPP14, RPP21, RPS18, RPS19, RPS4X, RPS6KA3, RPS6KA4, RPS6KA5, RPSA, RRAS, RRM2, RSBN1, RSPO2, RTKN2, RTL1, RUNX1, RUNX2, RXRA, RYR1, S100A1, S100A10, S100A11, S100A12, S100A4, S100A8, S100A9, S100B, S1PR1, S1PR2, S1PR3, SAA1, SAA2, SAA4, SAAL1, SACM1L, SAMD9, SAPCD1, SAR1A, SARDH, SAT1, SATB2, SCD, SCD5, SCG2, SCLY, SCO2, SDC1, SDC2, SDC3, SDC4, SDF2L1, SEC14L2, SELE, SELENOS, SELL, SELP, SEMA3A, SEMA3C, SEMA4A, SEMA4D, SEMA6A, SEMA6B, SEMA7A, SENP1, SERPINA1, SERPINA3, SERPINB2, SERPINC1, SERPINE1, SERPINF1, SERPINF2, SERPINH1, SESN2, SETD2, SETMAR, SF3B6, SFRP1, SFRP2, SFRP4, SFRP5, SFTA2, SFTPA2, SFTPD, SGCA, SGCG, SGCZ, SGSM3, SH2B3, SH2D1A, SH3BP2, SH3BP4, SH3PXD2A, SHBG, SHCBP1, SHH, SIAE, SIGIRR, SIGLEC1, SIGLEC7, SIGLEC9, SIK1, SIRPA, SIRT1, SIRT6, SKIC2, SLAMF1, SLC11A1, SLC12A9, SLC14A2, SLC16A3, SLC16A4, SLC17A2, SLC17A4, SLC17A5, SLC19A1, SLC22A1, SLC22A2, SLC22A4, SLC22A5, SLC25A12, SLC28A2, SLC2A1, SLC2A3, SLC38A1, SLC3A2, SLC40A1, SLC44A4, SLC46A1, SLC52A1, SLC52A2, SLC5A5, SLC5A7, SLC60A2, SLC6A11, SLC6A2, SLC7A4, SLC7A5, SLC7A9, SLC8A3, SLCO1C1, SLCO6A1, SLIT3, SLPI, SLURP1, SMAD1, SMAD3, SMAD7, SMG1, SMG7, SMIM40, SMO, SMOX, SMPD1, SMR3A, SMS, SMTNL2, SMUG1, SNAI1, SNAI2, SNAPIN, SNCA, SNW1, SOAT1, SOCS1, SOCS2, SOCS3, SOD1, SOD2, SOD3, SOST, SOX4, SOX5, SP1, SPA17, SPAG11A, SPAG11B, SPAG16, SPARC, SPATA2, SPESP1, SPHK1, SPHK2, SPP1, SPR, SPRED2, SPRY1, SPRY2, SPSB1, SPZ1, SQSTM1, SRC, SRF, SRGAP1, SRL, SRP54, SRSF11, SRY, SSB, SSRP1, SST, SSTR4, ST6GAL1, ST6GALNAC5, STAG1, STAT1, STAT3, STAT4, STAT5A, STAT5B, STAT6, STATH, STC2, STEAP4, STIM1, STRA6, STS, STXBP6, SUB1, SULT2A1, SUMO1, SUMO2, SUMO3, SUMO4, SUOX, SUPT20H, SYBU, SYNGAP1, SYNGR1, SYNM, SYT1, SYVN1, TAB2, TAC1, TAC4, TACR1, TACR2, TACR3, TADA1, TAGAP, TAGLN, TAL1, TAP1, TAP2, TAPBP, TARP, TAT, TAX1BP3, TBC1D9, TBCA, TBPL1, TBX1, TBX21, TBX3, TBX5, TBXAS1, TCEA1, TCF19, TCF3, TCF7L2, TCN2, TCP11L1, TEC, TEF, TEK, TEP1, TERF2, TERF2IP, TERT, TESPA1, TET1, TF, TFDP1, TFEB, TFF1, TFF2, TFF3, TFPI2, TG, TGFA, TGFB1, TGFB2, TGFB3, TGFBI, TGFBR1, TGIF1, TGM2, THBD, THBS1, THEMIS, THNSL2, THOP1, THY1, TIA1, TICAM2, TIE1, TIGIT, TIMD4, TIMELESS, TIMP1, TIMP2, TIMP3, TINAGL1, TIPE2, TIRAP, TLE3, TLR1, TLR10, TLR2, TLR3, TLR4, TLR5, TLR7, TLR8, TLR9, TM7SF2, TMED2, TMED7, TMED7-TICAM2, TMEM147, TMEM158, TMEM179, TMEM187, TMEM235, TMEM60, TMPO, TMPRSS13, TNC, TNF, TNFAIP2, TNFAIP3, TNFRSF10A, TNFRSF10B, TNFRSF11A, TNFRSF11B, TNFRSF12A, TNFRSF13C, TNFRSF14, TNFRSF17, TNFRSF18, TNFRSF1A, TNFRSF1B, TNFRSF25, TNFRSF4, TNFRSF6B, TNFRSF8, TNFRSF9, TNFSF10, TNFSF11, TNFSF12, TNFSF12-TNFSF13, TNFSF13, TNFSF13B, TNFSF14, TNFSF15, TNFSF4, TNFSF9, TNIP1, TNIP3, TNNC1, TNNI3, TNPO3, TNXB, TP53, TP63, TP73, TPD52, TPH2, TPI1, TPMT, TPO, TPP1, TPPP, TPSAB1, TPT1, TRA, TRAF1, TRAF3, TRAF3IP2, TRAF5, TRAF6, TRAP, TRB, TRD, TREH, TREM1, TREM2, TREX1, TRG, TRIM10, TRIM15, TRIM21, TRIM26, TRIM3, TRIM31, TRIM39, TRIM39-RPP21, TRIM40, TRPC1, TRPC5, TRPM2, TRPM3, TRPS1, TRPV1, TRPV2, TRPV4, TSBP1, TSC22D3, TSLP, TSPAN5, TSPO, TTC38, TTN, TTR, TXN, TXNDC5, TXNIP, TXNRD1, TYK2, TYMP, TYMS, TYRO3, TYROBP, TYRP1, UBASH3A, UBASH3B, UBE2L3, UBE2N, UBL5, UBTF, UCN, UCN2, UCN3, UCP2, UGCG, UGT1A1, UGT1A10, UGT1A4, UGT1A6, UGT1A7, UGT1A8, UHRF1, UNC5B, UNC5C, UNG, UPK3B, UQCC2, UQCRFS1, URI1, USO1, UTRN, UTS2R, VARS1, VARS2, VAV1, VCAM1, VDAC1, VDR, VEGFA, VEGFC, VEGFD, VIL1, VIM, VIP, VIPR1, VPREB1, VPS37C, VPS51, VPS52, VSIG4, VSTM1, VTCN1, VTN, VWA7, VWF, WARS1, WARS2, WDFY4, WDR11, WDR26, WDR27, WHR1, WIF1, WNK1, WNT1, WNT10B, WNT16, WNT3, WNT5A, XBP1, XCL1, XIAP, XPR1, XRCC1, XRCC4, YAP1, YME1L1, YWHAZ, YY1, ZAP70, ZBTB16, ZBTB38, ZBTB7A, ZC3H12A, ZC3HC1, ZCCHC2, ZDHHC2, ZFP36, ZFP42, ZFYVE9, ZGLP1, ZKSCAN4, ZNF175, ZNF292, ZNF302, ZNF334, ZNF391, ZNF423, ZNF469, ZNF595, ZNF644, ZNF679, ZNRD2, ZPBP2, ZSCAN26
Column: Table1.XLSX-RA-targets-PTPN22_1
Caption: Click here for additional data file

Paper: PMC10040578 (part 1 of 2)
